Source: Rummagene, which extracts columns of genes from supplementary tables. Genes are given as human symbols even where the study used another organism, and not in the table's order.

Genes (10): ATG12, ATG14, ATG5, EGFR, GABARAPL1, HMGB1, PTEN, RICTOR, STMN1, ULK1
Column: 12964_2020_Article_587.nxml--Target_s
Caption: recently been shown that the process of A-to-I RNA editing can alter miRNA function [**1**]  Selected autophagy-associated miRNAs in cancerATG7, ULK1Inhibit autophagySTMN1ATG5, UVRAGhnRNPA1GABARAPL1EGFRActivate autophagy–ULK1ATG14RICTORHMGB1ATG7, mTORPTENATG12LC3B, LC3AATG5PTENP1, PTEN

Paper: PMC7285723
